Paper: PMC10801200
Source: Rummagene, which extracts columns of genes from supplementary tables. Genes are given as human symbols even where the study used another organism, and not in the table's order.

Column: fmicb-14-1320202.nxml-Table_1-Primer
Genes (6): IL18 IL6 IL10 TP53 IL4 GAPDH
